Paper: PMC9171052
Gene lists read by software from the paper's tables and supplementary files (Rummagene). Names were converted to human gene symbols, whatever the organism studied; row order is not kept.

Column: Data_Sheet_1.XLS-DEGs-Supplementary_Data_Sheet_1_differentially_expressed_genes_with_phenodata
Caption: test adjusted by Benjamini–Hochberg, of which 213 genes were upregulated and 59 downregulated (see **Supplementary Data Sheet 1**)  Click here for additional data file
Genes (241): CRK, MTERF4, UBE2L6, MAFG, LAMTOR4, ITGB1, ERI3, VPS39, ACAP2, RGS10, ORC4, SKAP2, SPRY1, FADD, AP3B1, P2RX4, RPF2, CMTM3, TRIP4, TXNL4A, SART1, PLEKHO1, PET117, CLPX, LARP4, SEC63, IFITM1, PXN, BAD, TMA16, CPQ, HSBP1L1, DDX50, FOXN3, ATP5F1B, TICAM1, DDX21, ACAT2, FBXO6, VWA1, TAF11, TTYH2, MRPL41, DRC3, URI1, LLPH, AMZ2, METTL9, TUBA1B, MTIF3, MRPS11, TK2, RGS18, POC1B, SON, ENSA, HMGN1, TIMM44, HNRNPK, RFXANK, UBAP1, PPIH, MAPKAPK3, IMMT, PRPS2, UGGT1, FEN1, NOL4L, CCDC174, MLYCD, E2F4, HPS4, PIN4, HGSNAT, BRF1, GPANK1, NARS1, SNRPB2, RING1, HLA-DRB5, VBP1, FAAP24, CRIP1, TFAM, SKA2, SLC38A10, RRM2, GTPBP4, GTF2F2, SSR1, NEK3, MACROH2A1, POLR3C, MUC3A, GRWD1, APP, LSM2, ARMCX3, LSM5, XAF1, JOSD1, PACSIN2, DPY30, AHCY, TSN, CBX3, PA2G4, KPNA3, BSG, SHOC2, BAX, CRNKL1, CNOT1, EMC4, CD2BP2, PARP2, PDE4DIP, YAF2, DUSP16, HSPA13, MINDY1, RPP21, RPF1, TXNDC15, GOLT1B, RC3H1, PPP1R16A, SPECC1L, OTULIN, CNRIP1, SNRNP27, GUSB, TSC22D3, FASN, SEC61G, DDX1, EFNB2, NDUFA13, MRPL1, DDB1, EMC10, RFC3, H4C3, AMN, ATP5F1A, SLIRP, ANKRD39, UROD, NUP50, PDS5A, AAMP, YTHDF2, ARMH3, MIF, ZNF565, CUL3, MKRN2OS, CEBPZ, H3-3A, NDUFAF2, TBCB, MFF, KRT8, MECP2, STX18, POLDIP2, BRD1, PTEN, MYL6B, NFE2L2, TFRC, EIF3J, AFF1, CNP, EIPR1, C1orf174, KDSR, TMCO1, PTP4A2, BRF2, AGTRAP, PSMA4, MRPL19, NOXA1, NME2, MYL4, LRP5, CDC50A, PARS2, RAB7A, AFTPH, WDR13, CHMP7, MED16, KLHL2, CSTF2T, PET100, ATP6V1E1, LIMS1, CMSS1, UQCC6, DEPP1, MRFAP1L1, ELP5, GNL3, LYSMD3, NTN4, PLEK2, PEPD, TARDBP, HS1BP3, RCN1, PSME3, STRAP, EXOC1, DMAP1, HSPA9, IFNAR2, ST13, ERGIC1, YY1, SNW1, UFSP2, EHBP1L1, GTF3C5, FBXW11, EIF4A3, ZSCAN9, CDCA5, GYG1, PELO, RSL24D1, PAFAH1B2, NME1, AGT, IQCE, SLC4A4, SRSF5, UPF2, STK35, MAPK8IP3
